Gene lists read by software from the paper's tables and supplementary files (Rummagene). Names were converted to human gene symbols, whatever the organism studied; row order is not kept.

Genes (7): F5, F2, C2, C3, C5, C4A, F3
Column: ACN3-3-523.nxml--Sample
Caption: control and five primary FRDA fibroblast lines derived from skin biopsies in our laboratory31(Table **2**)  Gender, sampling age, and GAA repeat expansion size for primary fibroblast lines used in this studyC1C2C3C4C5F1F2F3F4F5

Paper: PMC4931717
